Paper: PMC8809483
Source: Rummagene, which extracts columns of genes from supplementary tables. Genes are given as human symbols even where the study used another organism, and not in the table's order.

Column: NIHMS1740592-supplement-Supplementary_Tables.xlsx-Supplementary_Table_2-Unnamed_1
Caption: the sections in boiled antigen retrieval buffer (Vector Laboratories, H-3300). Primary antibodies (listed in **Supplementary Table1**)
Genes (10): MET, LMAN2, GPC3, EFNA5, PCDHGA5, TGOLN2, ALCAM, PVR, SEMA4C, CACHD1

Column: NIHMS1740592-supplement-Supplementary_Tables.xlsx-Supplementary_Table_2-Unnamed_2
Caption: the sections in boiled antigen retrieval buffer (Vector Laboratories, H-3300). Primary antibodies (listed in **Supplementary Table1**)
Genes (9): TLR9, APLP1, ROBO1, SEMA6A, EPHA2, LRIG1, PCDHGA8, NCAM1, CD276

Column: NIHMS1740592-supplement-Supplementary_Tables.xlsx-Supplementary_Table_2-Unnamed_3
Caption: the sections in boiled antigen retrieval buffer (Vector Laboratories, H-3300). Primary antibodies (listed in **Supplementary Table1**)
Genes (10): TMEM132A, ROBO2, PCDHGC3, LRIG2, IGF2R, CNTN1, SEZ6L2, APLP2, EPHA4, NEO1

Column: NIHMS1740592-supplement-Supplementary_Tables.xlsx-Supplementary_Table_2-Unnamed_4
Caption: the sections in boiled antigen retrieval buffer (Vector Laboratories, H-3300). Primary antibodies (listed in **Supplementary Table1**)
Genes (9): APP, PAM, SORL1, LRIG3, SDC4, PLXDC2, CPD, IL6R, EPHA7

Column: NIHMS1740592-supplement-Supplementary_Tables.xlsx-Supplementary_Table_2-Unnamed_5
Caption: the sections in boiled antigen retrieval buffer (Vector Laboratories, H-3300). Primary antibodies (listed in **Supplementary Table1**)
Genes (10): BACE1, SDK1, SORT1, ITFG1, CRIM1, UNC5C, EPHB4, LRP11, CDHR1, PODXL

Column: NIHMS1740592-supplement-Supplementary_Tables.xlsx-Supplementary_Table_2-Unnamed_6
Caption: the sections in boiled antigen retrieval buffer (Vector Laboratories, H-3300). Primary antibodies (listed in **Supplementary Table1**)
Genes (9): JAG1, LRP4, PRTG, BAMBI, GLG1, PCDH7, SDK2, SPINT2, CSPG4

Column: NIHMS1740592-supplement-Numerical_Source_Data_of_Extended_Data_Fig__5.xlsx-Extended_Data_Fig_5g-gene_id
Genes (84): SLC10A1, EP400, BCLAF1, HOOK3, ZCCHC7, RANBP2, FREM2, ZFPM1, USP49, MROH1, ITPRIPL2, ZNF891, SREBF1, BLVRB, CHST4, KMT2D, VAMP5, ARHGEF3, STON2, CLU, POLR2J3, PTPN14, KAT6A, EEF1D, HEXB, TNRC6B, TRAPPC2, FTL, TRRAP, MT2A, KMT2A, IFT80, CXCL14, DCP2, LAMC1, SQSTM1, HERC2, AMH, G6PD, NOPCHAP1, SLC17A9, UAP1L1, PEAK1, PCDH17, USP24, FANCD2, SLC4A4, DSEL, PKN1, CDHR5, BRSK2, CHD3, PRRC2C, CDC25B, CBX5, FAT1, MT1X, ATF4, USP6NL, MTCL2, ZBTB37, HIPK2, ASS1, RFLNB, FGFR4, PRKDC, PKN3, DMPK, ZNF678, NSMF, AMZ1, FOXK1, GGT5, PURB, IGSF8, MAP1A, GXYLT1, PTPRZ1, UBC, S100A6, RBM8A, COX7B, AMFR, DNMT3A

Column: NIHMS1740592-supplement-Numerical_Source_Data_of_Extended_Data_Fig__5.xlsx-Extended_Data_Fig_5g-gene_name
Genes (87): TRRAP, KAT6A, HOOK3, CHD3, MTCL2, ZCCHC7, TRAPPC2, SLC4A4, AMFR, MT1X, SREBF1, BLVRB, PKN3, USP24, RANBP2, DSEL, PTPN14, DMPK, GXYLT1, ZNF891, LAMC1, COX7B, EP400, HEXB, ZBTB37, NSMF, IFT80, PCDH17, ZFPM1, PURB, FAT1, FTL, CHST4, USP6NL, SLC10A1, PTPRZ1, MT-ND4L, FREM2, AMZ1, CBX5, TNRC6B, MAP1A, PRKDC, MT-CO1, POLR2J3, HIPK2, SQSTM1, ARHGEF3, HERC2, ATF4, KMT2A, CDHR5, RBM8A, AMH, CDC25B, SLC17A9, PKN1, ASS1, DCP2, BCLAF1, KMT2D, USP49, UAP1L1, ZNF678, VAMP5, IGSF8, GGT5, G6PD, FOXK1, CLU, MROH1, NOPCHAP1, UBC, BRSK2, CXCL14, PRRC2C, EEF1D, STON2, S100A6, MT2A, ITPRIPL2, FGFR4, PEAK1, FANCD2, MT-ND4, RFLNB, DNMT3A
